Paper: PMC3976145
Gene lists read by software from the paper's tables and supplementary files (Rummagene). Names were converted to human gene symbols, whatever the organism studied; row order is not kept.

Column: v1.xml-Table_2-Genes
Genes (8): DKK3, SFRP1, APC2, SFRP5, WIF1, SFRP4, SFRP2, DKK1
